Paper: PMC11427799
Gene lists read by software from the paper's tables and supplementary files (Rummagene). Names were converted to human gene symbols, whatever the organism studied; row order is not kept.

Column: CNS-30-e70067.nxml-TABLE_1-Antibody
Genes (11): ATP5F1A GAD2 GFAP GPX4 MT-CO1 NDUFB8 NOX4 SDHB SLC7A11 UQCRC2 VDR
